Gene lists read by software from the paper's tables and supplementary files (Rummagene). Names were converted to human gene symbols, whatever the organism studied; row order is not kept.

Genes (6): NTRK2 PTPRZ1 SLC4A4 ARHGEF6 MN1 FGFR1
Column: mmc4.xlsx-Candidate_fusions-Unnamed_2
Caption: for 86 pHGG (Figure S2A), including focal amplifications/deletions, as well as whole-arm chromosomal gains/losses (**Table S3**)  Table S3. Sequencing Results, Related to Figure 3

Genes (5): MN1 NTRK2 FGFR1 MET CARD6
Column: mmc4.xlsx-Candidate_fusions-Unnamed_5
Caption: for 86 pHGG (Figure S2A), including focal amplifications/deletions, as well as whole-arm chromosomal gains/losses (**Table S3**)  Table S3. Sequencing Results, Related to Figure 3

Genes (7): SLC4A4 LIFR PTPRZ1 CEP170 RICTOR AP2M1 ZNF343
Column: mmc4.xlsx-Candidate_fusions-Unnamed_9
Caption: for 86 pHGG (Figure S2A), including focal amplifications/deletions, as well as whole-arm chromosomal gains/losses (**Table S3**)  Table S3. Sequencing Results, Related to Figure 3

Genes (7): RAD51B ZMYND11 RETREG1 SNRPB CTTNBP2 ADGRG1 NTRK2
Column: mmc4.xlsx-Candidate_fusions-Unnamed_12
Caption: for 86 pHGG (Figure S2A), including focal amplifications/deletions, as well as whole-arm chromosomal gains/losses (**Table S3**)  Table S3. Sequencing Results, Related to Figure 3

Paper: PMC5956280
